Paper: PMC6843082
Gene lists read by software from the paper's tables and supplementary files (Rummagene). Names were converted to human gene symbols, whatever the organism studied; row order is not kept.

Column: Table_1.DOC-2-Gene
Caption: the manufacturer’s protocol. The target sequences of these transiently transfected siRNAs are listed in **Supplementary Table S1**  Click here for additional data file
Genes (22): ARL14 AXDND1 CHST4 CIDEC CLCN1 CYP2C9 CYP3A5 EPS8L3 FAM3D GJB4 IL1R2 INSC MGST2 MOGAT3 NR1I2 REG4 TM4SF4 TSPAN8 UGT1A10 UGT2A3 UGT2B15 USH1C
